Paper: PMC3324775
Source: Rummagene, which extracts columns of genes from supplementary tables. Genes are given as human symbols even where the study used another organism, and not in the table's order.

Column: NIHMS36353-supplement-supp_table_7.xls-Comparison_9all_tabs-GENE
Genes (974): SERPINA11, PWP1, RAD21, CCAR1, RIF1, RPL31, SCAI, EEF2, DNAJA2, KRT13, TERF2, KPNA4, DHX8, TBL3, CAPZB, SRSF4, HNRNPA3, TSLIG3B, HNRNPK, SMC3, SSRP1, ANAPC4, MAGOH, HNRNPA2B1, NOL9, RPL30, SNRNP70, HDAC2, ACTR2, H1-0, SNRPF, FMR1, IGF2BP2, SRSF3, PRPF31, SARNP, ISG20L2, EIF3F, SLTM, MKI67, UBTF, IGF2BP1, H2BC1, NOP10, TIAL1, SP3, SMU1, THOC3, DDX39A, API5, C1QBP, WDR36, NOP16, HNRNPA1L2, CDCA8, EXOSC6, MOGS, FUBP1, TOP2A, NTHL1, NMT1, PARP1, KHDRBS1, SUPT6H, RBM17, ZCRB1, SUV39H2, NGDN, TTLL3, SMC6, CALR, U2SURP, APEX1, PPIG, SREK1, MCM2, TFAM, TOR1AIP1, SVIL, EIF6, PELP1, KRT2, DDX23, RUVBL2, DNTTIP1, NPM3, TOP1, EFTUD2, CSDE1, PHIP, AQR, SMARCA1, TSLIG3A, NKRF, NONO, PSMB2, KRT4, STAG2, RNMT, YBX3, EIF4A1, ACTR3B, TKT, RPL26, LMNB2, RPL38, PHF2, KRT27, PPWD1, KRT1, ATP6V1A, NUDT21, SF3A3, LIG3, RPL32, RBM28, SPEN, PRPS1, EIF3I, NABP2, HNRNPA1, SUGP2, PSMA1, LGALS9C, RPL26L1, IMPDH2, NFIC, RBM12B, SFPQ, RPL7A, PNO1, PIP, LSM4, PCNA, BMS1, IMP4, SRSF5, CKAP4, RBM22, H2BC26, CHD4, TUBB4B, HCFC1, SND1, POLR2B, PABPC4, DHX9, UHRF1, MSI2, ERCC3, NFYC, AFAP1, RPL18, CENPB, GDI1, ATF7, DDX5, EXOSC4, MACROH2A2, NHP2, BAG2, RPF1, FBLL1, PRKRA, DCAF13, RPL19, EMG1, WDR33, SNRNP40, DNTTIP2, MTREX, NAA38, IGF2BP3, RTCB, MPHOSPH10, PES1, PPP1CC, SNRNP35, AATF, CPSF6, PPIA, TMOD3, NAP1L1, H2AC4, EXOSC9, MYBBP1A, SCIN, RPS15A, NEB, MOV10, SART1, RPS3, H1-10, MCM5, DDX1, CREM, ILF2, GFAP, TIA1, ARPC1B, PPP1CB, SNRPA, RPL6, TAF5, YY1, RBMX, HEATR1, PHF14, TSPYL1, CCDC86, DDX18, THOC1, SSB, PYCR2, RBM8A, RPP30, YBX2, DDX42, RBM15, RBM4, RCL1, RPLP0, TEX10, SENP3, LGALS3BP, SNRPD3, FOXF2, ACTG1, NSMCE3, GNL3, RPS18, SF3A2, TMPO, NUCLEOLIN, NOP14, RPL23, ACTN3, CSNK2A2, RSL1D1, PPIB, CHTOP, NSMCE4A, MRGBP, RRP9, XAB2, RPA1, NOLC1, NUP107, TFAP4, PPAN, MCM3, PSMB3, RPL7, RPS27A, RUVBL1, HNRNPC, RPP14, VIM, SRP14, FIP1L1, SMARCE1, CMSS1, CSNK1D, DDX51, CSTF1, POLR1E, HSPA9, TPR, RALY, HNRNPH2, SF3B6, H2BC11, H3C7, EIF3A, WDR46, CCDC32, HNRNPA0, RPS6, RPL7L1, VRK1, RPLP2, RBM14, MYH9, RPL35, WDR5, DPY30, RNPS1, ACTB, SMARCA5, RPL23A, RPL13, XRN2, KRR1, PRPF38B, BYSL, SHMT2, MPHOSPH6, SLC5A1, SRP9, PTBP3, AGBL1, RPS10, PRPF4, RPS2, PPIL4, NSD2, METAP1, RPL11, BCLAF1, HDLBP, EXOSC2, H2AC6, PSMB7, H1-1, FTSJ3, SNW1, ESRRA, TPM3, RBFOX2, UTP11, SF3B3, HNRNPCL1, SON, NUP98, H2AC12, POTEJ, AP2A2, HNRNPL, POLR1A, MPG, ABT1, EXOSC10, TEFM, INTS14, TEAD1, RSL24D1, C8orf48, ILF3, DEK, PRP4K, RAD23B, CENPM, RPL17, SRSF10, RPS5, IQGAP1, SMC1A, SAP18, MFAP1, NPL, ARPC5L, SUPT5H, NIFK, FXR2, EXOSC5, CPSF7, RPS8, HADHB, GNL2, KPNA6, SYNCRIP, SNRPB, TOP1MT, PABPC3, DDX47, POLR2E, CDV3, CELF1, RPS24, PLEC, KRT17, ACTC1, PUF60, HNRNPR, KDM2A, CHAMP1, DBN1, SNRPE, SF3B2, ADARB1, PSMA7, NCOA5, DDX27, H1-4, TOP2B, RBM39, RBM42, VTN, UTP4, CEBPZ, RBM19, SMARCC2, KPNA2, DNAJC19, USF1, STOM, POLR2A, UTP14C, EMD, HNRNPH1, PSMB1, MAK16, RPSA2, SNU13, RPS13, DBT, LIMA1, MDC1, LSM6, NUP62, DAZAP1, DDX46, CGAS, H2BC12L, NACA2, PSIP1, ALPI, KARS1, NLE1, ANKFY1, CWC22, DDX49, THOC5, PTBP2, ALDOA, PSMA5, H1-6, PSMB5, NIPBL, SAFB, GLYR1, CPNE8, APOBEC3D, WBP4, CASP6, H1-3, ACTA1, POP5, NIP7, DDX21, GPATCH4, PRR3, CASP10, PSMA4, THOC2, CASP8, H2AC7, RBMXL3, POGZ, PKP4, RPL24, LMNA, MBNL1, SF3B4, RPL34, CLK2, SNRPA1, HSPA5, RPP40, RRP7A, LIMCH1, ZNF326, EIF2S1, RPL15, TWF1, ZNF384, MRTO4, GTF3C4, GTF3C1, SEC61A2, ENO1, H2BC13, NOL8, HNRNPD, NOP56, RPL36, MPHOSPH8, NEXN, FLNB, PRPF8, APOBEC3C, PPP1R12A, TPM1, XIRP2, DNAJA3, RBM3, USP39, EZR, NOC4L, SRRM1, HNRNPH3, PRPF3, RALYL, EIF2S2, PARP2, CIRBP, OPN1SW, PCID2, WBP11, GTF2H1, ACTL6A, POLR2G, H3-7, DDX24, THOC7, H1-2, SRSF6, RPL4, CSNK2A1, GTPBP4, PPP1R9A, YLPM1, TPM4, EWSR1, HSP90B1, DKC1, NOL6, ARID4B, PFN1, POLR1C, RBMXL1, RRP12, KRT10, RPL5, SUPT16H, LUC7L3, PSMA3, NCBP1, PRPF38A, SF3B1, PSMA2, RPL37A, EZH2, SPTBN1, HNRNPDL, OR6X1, EIF4A3, EEF1A1, BHLHE40, IFI16, SMCHD1, CTNNBL1, XRCC5, WDR43, LYAR, HNRNPF, PLRG1, SNRNP200, PHB2, NOC3L, ATP6V1G2, MTPAP, ALB, URB1, RPL28, GAPDH, EEF1E1, BUD31, LLPH, PKM, CSNK2B, EIF3L, POLR1B, RPS25, HMG20A, DMAP1, RNPEP, DDX50, DHX15, KRT18, THRAP3, TARDBP, FYTTD1, BANF1, PWP2, SRSF11, H3C13, PAK1IP1, G3BP1, POTEI, POLR2D, YTHDF1, ADAR, NOP53, DRG1, RSF1, STRAP, APOLD1, EIF3C, PUM3, UTP6, ATRX, P3H1, TRIM28, H3-4, DHX30, CRNKL1, PSPC1, H2AX, RPL14, RPL21, YBX1, ARPC2, BRIX1, DDX54, CORO1C, RPS9, UTP14A, POTEE, NUP214, TCERG1, PCBP2, RTRAF, MCM3AP, HSPB1, CENPK, H2BC21, ALDH18A1, ATAD3A, RPS4Y2, CDC40, CTTN, CTR9, PRPF6, RPL10A, CHERP, SNRPN, HADHA, CSNK1A1L, POP1, ACTN2, PRPF40A, RPL13A, PABPC1, NOC2L, PPIE, RRP1, HNRNPUL2, NOP2, DDX3Y, SKIC8, DECR2, EIF2S3, DNMT1, SYF2, TBL2, H3-5, VSX2, GTF2I, RPS11, ZCCHC10, BAZ1B, NUP37, ACTBL2, CLTCL1, PA2G4, FLG2, RPRD1B, RPL10L, ESF1, POLG2, H1-5, BOP1, ACTG2, CUL4B, JUP, LMO7, LAS1L, AP2B1, UTP25, HSP90AA1, TRMT1L, DHX33, DDX17, AKAP17A, CLTC, RPL12, SNRPB2, KRT31, INTS9, PCBP1, RPL22, EPPK1, LMNB1, CSTF2, PMPCA, TAF15, COIL, SPOUT1, PLOD3, ZC3HAV1, COLGALT1, KRT75, PNN, UTP18, RPL3, CHAF1B, U2AF1, RPS16, AP2M1, CCNL1, EEF1D, NOL7, RBM34, AHCTF1, POLR2H, DSP, UTP23, CEBPB, WDR18, SSR1, SEH1L, TXNL4A, RBM14-RBM4, BTF3, H2AC19, POLR1H, RBM10, SMARCA4, RAN, MCM4, PSMD6, ACTA2, RPL9, ELAVL1, UPF1, SARM1, SRSF1, NACA, SMARCB1, RPS12, CD44, KRT9, KRT14, PPP2R1A, LACTB, PTBP1, CLTA, KRT7, USP16, EXOSC8, HNRNPAB, SF1, MCM6, PKP3, AGO2, FUBP3, NOP9, PABPC1L, EEF1G, EIF4A2, UBR5, HSPD1, KRT8, PRPF19, RPL27, PSAP, SPTAN1, CBX5, MICALL1, KPNA1, EXOSC3, CDC5L, CALD1, DDX52, ARHGDIB, KRT76, GAPDHS, DDX56, FOLR1, EEF1A2, MYH10, RBM5, ACIN1, MAGOHB, PPP1R9B, HNRNPLL, NUP160, NSA2, DDX31, CHD3, SPTBN4, SPIN2A, ANAPC1, TRIM26, HNRNPU, LSM2, NAT10, ALYREF, FXR1, HSPA1B, H2AC1, SRPK1, DDB1, CWC27, VIRMA, CPSF1, DHX36, MTDH, CCAR2, HNRNPM, SF3A1, EBNA1BP2, CDC16, PSMA6, PALM2AKAP2, MATR3, UTP3, RRS1, EPRS1, RPL35A, SERPINH1, RPSA, BUB3, ANXA2, H2AC21, H2BC12, NOL10, FUS, THOC6, RANBP2, POLR2I, H2AJ, CPSF4, RPS21, STRBP, SSR4, AIMP1, ZNF800, EIF1AY, H4C15, RBM25, LGALS1, DHX37, RPL27A, CAPRIN1, PPP1CA, H2AZ2, FAM120A, RPS4X, WDR12, CAPZA1, PLG, KHSRP, HSPA8, TERF2IP, PDS5B, NOP58, MACROH2A1, IK, SURF6, CFL1, TRA2B, WDR74, CAPZA2, CTDSPL2, NXF1, U2AF2, RPS15, DDX10, SRSF2, RPL8, IMP3, DNAJB11, NSMCE1, SERPINE2, RPS14, KRT77, G3BP2, RBM45, RPS23, RPF2, MCM7, COL8A2, NOL11, SNRPD1, ZC3H4, DDX3X, PABPN1, POLR1G, PPIH, RRBP1, NPM1, APOBEC3B, SCML2, PDCD11, ACTR3, USP7, RPS7, ADNP, BCAS2, SRSF7, TFAP2A, SNRPG, AKAP8, PSMC4, SRRM2, TP53BP1, LRWD1, SIGMAR1, TRA2A, STAG1, SRSF9, CTCF, FLNA, RAI14, PBRM1, SUV39H1, RPS3A, RACK1, WDR3, ACTN1, EXOSC7, SORBS2, GAR1, CBX1, XRCC6, MTHFD2, SMARCD1, RPN2, RBM6, RPLP1, CLEC2D, BAZ1A, KRI1, ACTN4, RPL18A, SRSF12, FBL, LRRC59, ZC3H14, RPS19, CSTF3, DIMT1, TCF20, DHX16, WDR75, POTEF, PPP1R8, APOBEC3F, SCAF11, POLR2C, PDCD6, KIF23, SNRPD2, CPSF2, RBMXL2, PSMC1, HP1BP3, TJP1, ADD1, SAFB2, KPNB1, PSMB4, DYNLL1, FARSA, CDC73, CENPV, TPX2, RCC1, NSUN5, REXO4, ANAPC7, PDLIM1, XPC, CYP1A1, OGDH, HNRNPUL1, MRM3, UTP15, SEC13, RANGAP1, RPL3L, EIF3D
